Paper: PMC8009959
Source: Rummagene, which extracts columns of genes from supplementary tables. Genes are given as human symbols even where the study used another organism, and not in the table's order.

Column: 41598_2021_86683_MOESM4_ESM.docx-0-Gene_Symbol
Caption: muscles tissue of Nanchukmacdon limited the total number of genes amongst different breeds to **1**  Supplementary Information 4
Genes (12): LIMK1, NPNT, ERBB4, LRP12, TMEM245, FER, DPYD, SLC12A2, PREX2, ANK2, PLXNA4, SEMA5A

Column: 41598_2021_Article_86683.nxml--Chr
Caption: muscles tissue of Nanchukmacdon limited the total number of genes amongst different breeds to **1**  Commonly identified selective signature genes with top 1% of XP-CLR and -2 cutoff for XP-EHH score with log2fold change of < − 1 and FDR of 0.05 against JNP, Duroc and Landrace1SERP2GDPD5FHL28ZGRF1NDUFA10EBF3ELNNCALDUBE2L6
Genes (9): EBF3, NDUFA10, ZGRF1, GDPD5, NCALD, UBE2L6, SERP2, ELN, FHL2

Column: 41598_2021_86683_MOESM1_ESM.xlsx-XP-CLR_DU-gene_name
Caption: In total, we have obtained **1**  Supplementary Information 1
Genes (101): RSPH1, PKHD1L1, ESRRG, PTPRQ, PSD2, NENF, ELP1, LSAMP, LRP12, ITGA6, PGAM5, PLD5, ANK2, EBF3, TDRD1, USH2A, PELI2, SLC37A1, SLC43A3, RPS6KL1, PLEKHS1, PPP1R36, BAALC, UGT8, SNX24, SEMA5A, GALR3, S100A6, OLFML2A, PDE9A, CAMK2D, CDC42BPA, MFNG, MVB12B, VWA8, PAWR, VAX2, TGFBR2, GPATCH2, FRMD3, DTL, ENPEP, ARSJ, RELL1, CCR3, YEATS4, PDE10A, MAPKAPK2, CCDC158, ZMAT4, ADD2, DPYS, SUSD4, PACC1, BRINP3, TBC1D5, ARID1B, TMTC4, MFSD11, CRADD, RTN4RL2, FARS2, SMURF2, KCNH8, MPP7, MAP3K20, ADPRHL1, PROX2, RAD51AP1, KRT85, TMEM232, SLC43A1, FANK1, C6orf118, AP3S1, RIMS2, TMEM245, ARRB1, ZNF608, PALM2AKAP2, ATP6V1C1, STPG2, SLC6A12, DISP1, PPP1R12A, VTI1A, DPYD, S100A8, FZD6, PPP2R2B, ACSL5, UNC93B1, FER, C2CD3, ZGRF1, LMO3, NMNAT2, PPFIA2, NCOR2, MRPS26, NDUFA10

Column: 41598_2021_86683_MOESM1_ESM.xlsx-XP-EHH_DU-gene_name
Caption: In total, we have obtained **1**  Supplementary Information 1
Genes (699): MSI2, NCALD, ATRNL1, CALU, C10orf105, ZNF697, HMGCR, ZNF567, SGK1, GNAQ, LVRN, DPYD, PCDH15, DUSP6, FASN, TOMM7, LECT2, WDFY3, PLEKHG1, GAN, ELOVL2, SLC25A24, EBF3, CPB2, OSBPL1A, FBLN2, CNTN3, ANKS1B, ATF7IP2, PPFIBP1, SHANK2, ADAM19, CACNA1D, FOXE3, DGKD, OLIG2, EYA4, CEP128, NOS1, CHST1, SCCPDH, CABCOCO1, CDKL3, ZNF532, PPTC7, USP2, TAS1R2, CEP112, NADSYN1, CACNB4, CDH4, SLC2A12, NWD2, LZTS1, TAFA5, LRMDA, CBLN2, ATP10B, PTPRC, BMP5, STX7, BMPR2, KCNH5, HCRTR2, HIKESHI, ACBD7, OR6C2, LRRC1, IRF8, KCNQ5, TENM4, FREM1, KCNU1, POLR1A, PRSS12, HVCN1, C1orf52, TAF3, SLC9B2, DGKB, TRIM39, SLC26A3, ARHGAP33, OR2G3, PHF21B, HMGCLL1, HLCS, CAB39, DYRK1A, PRRC1, FOXK1, WFIKKN2, TBC1D1, CMIP, NMT2, DDX21, CHCHD6, RAPGEF3, EIF4E3, VASH2, KCNK15, LIPI, NEB, NBAS, FAM20A, TTF2, ASPSCR1, FRMD8, TCF7L2, RIMS4, ZNHIT6, THSD7A, IFI44L, PGM2, BET1, OS9, SSC4D, CDKL1, LAYN, LIPA, IPO11, NFAM1, FOXK2, TMTC1, PRXL2C, DDAH1, IFT81, KIAA1549L, ULK2, ARHGAP21, CDYL2, TTC3, NYAP2, CAPZB, PRKCA, POLR3B, SNX7, OTUB1, FN3KRP, LDB2, SLC16A12, ADCY8, IQSEC1, PCMTD1, DLL3, BCAR3, SLC35D1, ALKAL1, ADGRG1, ZER1, C5, ZNF385D, VSTM4, SLC28A3, NIN, GALNT10, C8orf34, MAP3K5, ZNF423, TMPRSS15, LTBP1, RPS6KC1, NUP210, XXYLT1, STK4, ITGA10, TBCK, UNC5D, NSG1, ZC3H13, ANO1, ABLIM1, CCL20, TTC27, ITGA8, CRYBG1, FBXW8, BRINP3, CCDC83, NOL4, DLST, TMEM132D, CFAP70, CTBP2, COL26A1, PDZK1, TMEM245, HECW1, DCC, CPEB3, ARHGEF28, SAMD8, CDH2, ZRANB2, PDE10A, FEZ2, GALNT18, GARNL3, BCL7A, ADAP1, ANKRD34C, TMCC2, SEMA3E, CCDC60, PSMB8, FAM171A1, SLCO4C1, SP4, MEIG1, DMGDH, GRM3, ALDH8A1, CTNNBL1, C1orf141, STK24, PGAM2, ARID1B, DCLK1, CTNND2, ZGRF1, CHST9, STX2, SEC22A, IL5RA, NELL1, NARS1, ZBTB49, TSPAN9, OSBPL5, ACAT1, NDST4, DHCR7, AP3S1, VIT, SULT1C3, PEPD, ASXL3, GRK7, ENPP1, TSHZ1, SYNDIG1, DNAH5, GCNT4, A4GNT, CHODL, FER, ADGRD1, CUX1, UPB1, STK38L, CSMD3, UBE2L6, RNPC3, ZNF451, ATP6V1C1, HSD17B3, PLCG2, EVI5, TGFBR2, PTK6, RASA2, PLCH2, ADD2, LEP, RADIL, PALM2AKAP2, IP6K3, AP1G1, ZNF407, AHI1, SIM1, MATCAP2, ELAPOR1, DZIP1L, ARMC3, BAIAP2, NEK11, ZFPM2, EXOC6, CMBL, GRHL2, FAH, KDM5A, RYR2, SH3GLB1, SHQ1, GYS2, MPRIP, TRIM66, CCDC158, FZD6, MGAT5B, MERTK, GTF2F2, CA10, SP110, STAC, GSN, COX6A2, HEATR6, BAALC, VAT1L, ZNF536, CNTN4, RAB40B, POLK, SNORC, EGF, ATG14, ELF1, RARB, TESK2, GPR141, PTPRK, TIAM1, PLCE1, ANO4, RNLS, CDNF, SERPINB9, PPP3CA, MAP3K11, LIX1L, KCNIP4, CCDC18, DAB2IP, GLMN, CACNA1I, ELAPOR2, GJA5, BCL9, TMEM139, STAU1, IRAG1, INTS4, SGMS1, KCNA6, WNT7A, NXPH1, RELN, ACTN4, YKT6, EBF1, VTI1A, MYO3A, ASCC1, GNAI1, SS18, CXCL14, OR10C1, DNAJC27, DSG3, SEMA5A, RAMP3, CYB5R4, VAV2, ARHGEF38, ASAP1, RPAP3, ARSJ, ZNF143, UBAC2, SPOCK2, HK1, CTHRC1, WDR45B, STYX, CELF4, RALGAPA2, PREX1, TRRAP, DSCAM, FAM135B, AKAP9, FARS2, SERPINH1, PGCKA1, PLXDC2, MACROD1, USP24, ABCC3, EXPH5, PHF24, PIK3R4, TAS2R7, METTL14, MGMT, RAPGEF5, ADGRG7, FAR2, ZNF518B, MAP7, TAOK3, BEND6, BCL10, TNRC6B, GPR158, WNT2, HDAC9, TDRD7, SLC9A9, CX3CL1, ABTB3, FGGY, SNCAIP, THY1, FAM149B1, SYNPO2, OXR1, RBFOX3, MYBL2, ACP6, ZP3, DDX50, PARD6G, TFEC, OTOP1, PRIM2, ENDOU, GPATCH2, HMBS, SLC2A13, CLIC5, SS18L1, TKT, SH3BP5L, ZBTB38, B4GALT6, FLVCR1, NRIP3, EML6, WDR5, SLC71A1, CLYBL, SKP1, TRAF1, SCIN, GRIN2A, SLC35F1, ITIH5, ANKRD40CL, ZNF566, THNSL1, TMED3, DRD5, FOXP1, GABRB2, ALDH4A1, VPS13A, RYBP, AGAP1, PLCL2, POC1B, MTHFD1L, DTX2, PSMC6, ADGRG6, POLD3, ANK2, ABTB2, KHDRBS2, RNF115, DYNLT5, SLC7A5, TTR, DCAF13, DST, NME9, SLC25A36, PRKAR1A, IQGAP2, SERINC2, HSPA12A, ARAP2, MAP2K3, ATP9B, SYCP2, MRPL9, CYTL1, ARHGAP18, CFAP54, MEN1, COX8A, CNTN6, DAPK1, TAAR1, HAS1, CADPS2, NXN, YBX3, KIF3A, SDK1, MSI1, DSG2, AEBP2, ITGB8, DPYS, SOX6, ZNF821, HAO2, DACH1, KCNH2, INSC, ARPC3, BMPR1B, TAL1, LYAR, ZNF512B, TET2, SLC2A9, BHMT2, THRSP, SEMA3D, PRR16, ERO1A, MYLK, STK33, CSNK1D, STK32B, NGFR, LPIN1, FAM3B, CORO2B, PCNX3, POR, METTL22, MANBA, OCA2, GRAP2, ACAT2, FSTL4, TMEM128, MICU1, GRIK1, ARNT2, ACSL5, ANKRD35, CDH13, METRNL, GPC5, ACSL6, PDE7B, CD3E, VPS52, TCF7, PPFIA1, RBFOX1, ABI2, AHR, MYT1L, KAT6B, TRIM9, TAS2R10, OTUD7A, ANKRD12, SKAP2, HABP4, SMC1B, TBCD, MFRP, TTLL1, DYDC1, PTPRG, AGTPBP1, GRIA1, DCLRE1C, ARPP21, NT5M, SAMD3, PPP2R2B, PKHD1, EML1, NARS2, CCDC102A, SLC47A2, E2F3, DUSP5, PPFIA2, RCAN2, SVEP1, CLSTN2, NUP50, NGEF, CPEB2, CRBN, MUSK, ACSL3, MYO1D, CELSR1, IFT80, CTTNBP2, MBNL2, SEMA3A, GAD2, FBXO36, CFAP58, KAT7, PHIP, PEX5, FGL1, AXIN2, CHST11, LPCAT4, NOTCH2, JMY, NTRK3, RIMBP2, LRBA, SNX30, SARDH, GMEB2, CTTN, HIP1, IL9R, CHCHD4, SUV39H2, EMP2, CCL22, UGT8, NDUFA10, GSTCD, PTPRJ, TCTN1, ASTN1, MINAR1, PRPF6, AGMO, PIGP, ARHGAP24, OR8S1, PSAP, P2RX7, RAD9B, DSG4, PCOLCE2, TSPAN15, TMTC2, TMEM9B, PAH, CLINT1, TCAF1, TAS2R9, PTGER3, KIF2B, EMC8, VPS37D, RIMS2, KIAA0930, DNER, LAMB1, HLA-DOB, SEC24D, MROH2A, CHST10, PRKG1, CDK14, CSMD1, NEGR1, USP13, ZNF568, SLC16A3, COL11A2, ZNF79, ATP2A2, SLC24A2, ITPR2, OLR1, SCAMP5, XPNPEP1, IL20, NFE2L3, MALRD1, RSPRY1, PXYLP1, GOLGA1, OR4B1, CCDC178, HMCN2, ZNF613, CDS1, FBXO5, LSM14B, CLNK, CERT1, NLRX1, MDFIC2, REV1, SMC3, RAB14, SELENOF, FADD, THG1L, PDZRN3, ABAT, AREL1, COG5, CYP20A1, PLS1, MLXIPL

Column: 41598_2021_86683_MOESM1_ESM.xlsx-XP-CLR_JNP-gene_name
Caption: In total, we have obtained **1**  Supplementary Information 1
Genes (183): GALR3, PMS2, CSMD2, LAPTM5, KCNH8, UXS1, SYT7, SGPP2, P2RX3, SIT1, VWC2, SVIL, ITGA3, HHAT, RAD51AP1, SLC22A3, RTN4RL2, SPINDOC, GRIK3, GFI1B, POLE, SLC43A3, TSPAN5, SACM1L, ATPSCKMT, NT5C1A, CABP2, NIBAN2, SLC43A1, PADI3, AGPAT4, FRMD3, CTNND2, FRY, FBXO22, KNDC1, MFNG, DAB1, PREX2, SORL1, FADS2, RFX8, SBSPON, KCNIP4, CPM, RIN3, PPME1, PLEKHB1, ECRG4, CACHD1, TGFBRAP1, GRHPR, MSH3, STXBP1, AVP, JPH1, COLGALT2, INPP5K, ST18, SERPINH1, CEP192, PLXNA4, CEP170, TECPR1, HEYL, CRB1, MATN4, FRMD1, DPYSL3, GNA12, OTUD7A, PSAT1, GARNL3, NCK2, FHL2, HPCAL4, DDC, SYBU, PALLD, EDAR, MAST4, FHIP1A, PPIE, MPP7, ATP2C1, PALM2AKAP2, LHFPL2, FPGS, OCA2, PLD5, AZIN2, CCDC192, INPP5A, DEUP1, SLC12A2, GPATCH2, DNAJC28, MAP6, CARD11, C1orf87, ARID1B, PRKN, SPACA9, ANKLE2, SMYD3, ANKRD34B, MAP3K4, ELF1, ACOXL, NDFIP1, SLC39A12, EPHA4, SULT1C2, DOCK1, VTI1A, CCSER1, PDE10A, CACNA1E, PRELID3A, LUM, MFSD2A, ACSL5, PLG, PGM2L1, UNC80, FAM168A, ITGB4, NFIA, CCBE1, PTPRA, GSR, ARHGAP24, AFG3L2, SLC25A27, ITSN1, SULT1C3, CFAP46, SLC35B3, MELK, TTC6, METAP1, USH2A, LDLRAD4, MAP2, SASH1, AEBP2, PAX5, ARRB1, PPA2, TBC1D5, AMPH, SMURF2, PDLIM5, ODAD2, EYA2, P4HA3, RALGPS1, MAMDC2, GJA4, SERP2, PGM1, CYP39A1, ARHGEF17, MON1B, TTC7B, RBMS3, ADGRB2, TSHZ3, AGTPBP1, PROM1, AK8, MACF1, JAKMIP1, MAP1LC3C, PSTPIP1, ZNF385D, KANSL1L, GSDME, PPFIA2, UNC13B, ARSB, GDPD5, FHOD3

Column: 41598_2021_86683_MOESM1_ESM.xlsx-XP-EHH_JNP-gene_name
Caption: In total, we have obtained **1**  Supplementary Information 1
Genes (789): DCLK3, GRIP1, TIAM1, PRX, FECH, LCORL, ZNF462, GRAMD1C, TMEM139, DNAH5, FAM222A, DIP2C, SLC25A24, SYT1, USP13, PRKCA, NOC4L, BICDL1, ST6GALNAC5, MAP2K3, TAS2R7, TENT4B, FAM163B, TACR3, VWA8, ZFHX2, CYP24A1, KRT27, DHCR7, CFAP251, CAPN10, TMEM98, MYO16, TTC27, SLC41A2, GRHL2, PLEKHA8, HVCN1, PALM2AKAP2, CRACR2A, LIMD1, UTP25, RYR2, GARNL3, SCGB1A1, NEK2, SLC18A2, CDH17, ZCCHC7, PEX5L, TNFRSF13B, HRH1, OR6M1, PITRM1, FCHO2, SCCPDH, MAML2, CCDC60, ARHGEF38, GIPC2, CENPE, CACNA1E, ASXL3, RCBTB2, JPH4, SLC12A2, RBPMS, SPAG17, RAPGEF5, RNF34, TECRL, SPOCD1, CENPC, SLC44A3, OS9, BIRC3, CX3CL1, AMACR, ARHGAP26, LHFPL2, ANXA6, WDR31, ULK4, KCNK10, BCAR3, KIAA1217, MDFIC2, GRIA1, CCDC178, SPHKAP, DAB2IP, ACVR1B, MYO1D, DPP3, ZNF24, ADAMTS12, LSM6, KCTD12, NR3C1, ODAD2, PRKN, NOS1, NISCH, SNX30, CCR5, PDE7B, SUSD5, TGFBRAP1, E2F3, FSTL4, DNTTIP2, PDE10A, RGS6, AGPAT5, FRY, SFMBT2, RAI14, DCT, IRF2, STXBP6, MORN3, VAV2, RASGRF2, GPN3, CAMKK2, H6PD, SFPQ, MIER1, KAT5, GALNT16, SLC29A2, MON1B, SUSD1, ABLIM1, ESPL1, PHACTR2, MCF2L, ANKRD16, SMARCD3, NOL10, PTPN23, SNX7, EDN2, PAK5, ARHGAP24, GRIA4, SH3RF2, PCNX3, EMX2, SLC6A1, ARPC3, PTGDR2, CHORDC1, SULT1C4, SEC23B, MAPK8, ARSB, GOLGA4, STAU1, CDKAL1, RAB3IL1, LRRC43, DZANK1, ZMYND12, ST8SIA3, ORAI1, PLCB4, NFYC, TAMALIN, PRELID2, SLC41A3, AP3B1, MAP3K10, IRAK1BP1, FHOD3, SPATA17, TESC, NSUN6, OMA1, GARIN4, GPATCH2, GCKR, CDC14A, PRRX2, CITED4, DCLK1, PRKAB1, DLC1, ZNF546, AXIN2, CDC42EP2, INTS4, SNED1, PLXDC2, TMEM132D, COL2A1, RIMKLA, BMP5, SPRY4, DNAJC15, CUX2, NT5M, MEN1, SLC26A5, OLR1, PPP1R21, AAAS, CLIC5, FBN2, SLC25A45, CENPN, SPTBN4, EML6, OVOL2, HOXC12, SYNDIG1, PTPRJ, SYBU, C19orf47, MS4A5, FOXN2, TRMT9B, PTH2R, UXS1, ALPK2, THTPA, SHISA5, ACCSL, HDLBP, CFAP20DC, FOXN3, TPST1, RAD9B, CUL7, FHIP2A, DUSP10, VSIG10, TPCN2, LAMB3, ANKRD10, SAP30BP, GIT2, SMOC2, ULK2, MYT1L, A1BG, VWCE, ASTN2, TNFRSF19, TOX, KCNQ3, GUCA2B, RHBDD1, STX8, TUBGCP3, SNX32, P2RX7, MANBA, INSR, PTPN21, TCAIM, RWDD3, FGFR2, LARS2, PHC2, DHRS7B, SASH1, SAE1, ZNF621, XRCC1, HLCS, ANKMY1, OPRM1, GSG1L, RAPGEF4, TAS2R10, TMEM120B, ADGRG1, ASCC3, PLEKHA5, SCMH1, NCALD, BANF2, SEMA3D, RIMS2, FIGNL2, TMEM151A, NXN, SYT12, MS4A2, CDH20, TTC7A, MAGI1, ALDH1L1, SERP2, DYRK2, SLC35D1, MYL2, BSPRY, PLEKHD1, GLE1, SLC8A3, SPEF2, MAD1L1, TGFBR3, CARS2, ZNF362, HACL1, CD248, DNAH11, GCLM, DNAI4, POP4, SYNPR, BIN1, NCAPG, ZFP90, CIMIP1, NOD1, PFDN4, TAS2R9, CCDC63, TASOR2, ASB13, RIOK1, FRMPD2, RANBP3L, CLASP2, MACROH2A2, PCMTD1, GABRD, PNOC, AIG1, NCK2, FXR1, CALM2, SLC9A9, HMCN1, RUSC2, CROCC2, UBAP1L, ZXDC, KCNIP4, TRIM71, FRMD8, ABHD4, SEMA3E, PIK3AP1, PPP4R4, OOSP2, VPS53, CDH8, PPP2R2B, TFEC, EML5, C20orf96, MGMT, RAB32, NEK11, MSRA, GPHN, OXA1L, PRKCZ, KCTD16, WDR48, TRRAP, OSBPL6, TAOK3, POLR3F, SNAP25, PLXNA4, TMEM163, WDR11, PPA2, FARP2, CYLD, HOXC13, TCAF1, GNAL, ZNF536, BSN, WDR41, GABRR2, HRH2, SORCS2, CCDC146, SGIP1, GREB1, STAC, FOCAD, PGPEP1L, SVEP1, EMC7, SUDS3, CTTNBP2, GASK1A, PHF24, GOLGA7B, ENOX1, ST6GALNAC3, AK1, ADAMTS16, BRIP1, HSPB8, DOCK1, BCAS1, CSPG5, MAPRE2, ASXL2, WNT2, KRT79, GNB1, OR8S1, KATNBL1, PXDC1, RLF, PDE9A, CCR2, USP22, OR2S2, RPS6KA2, LRRN1, ATRNL1, KCNK12, MYH7, PACS1, MPRIP, ALDH2, SPTBN1, KIAA0930, CALN1, PC, SCIN, TKT, ABHD2, FAM50B, TBC1D13, VIT, PIK3C2A, AGO3, GDPD5, DLL3, ACAT1, EP400, ITGA9, CDH13, HPGD, HCAR1, MRAS, UBE4B, PTPRC, SERINC5, ADGRG7, RELN, NUP188, GRIK3, SYT8, TMEM132C, FHL2, SLC6A15, EDAR, KDM2B, CMTM8, LCA5, PRKCQ, PCSK2, EBF3, CCDC177, PDE1C, FBXL13, EXPH5, CBLN4, ATP8A2, TCTN1, SLC47A1, LDLRAD4, GRM7, TFCP2L1, SKP2, AATF, PSMC4, MELK, FBXO30, PARP2, PRMT8, USP36, LRMDA, TNNT3, DAPP1, SHC3, MAGI2, SCG2, SCN8A, PRIM2, LRRFIP2, SPSB1, ABCC8, FBH1, YTHDC2, DCDC1, FADS3, OTOP1, FLRT2, HABP4, DAD1, TOM1L2, KMT2C, PLPP4, GEMIN4, C1RL, CPD, TDP1, ZNF684, USP2, ARHGEF4, VTCN1, SLC7A8, PPM1H, ETV6, EGF, BTBD9, MAP3K11, ATF3, PGCKA1, LRP2, CABP1, KIAA1549L, METTL22, USP24, SLC6A11, DYNLT5, STXBP4, LTBP1, TMTC2, ABR, BEST3, KIF2B, HSPA12A, CCL20, COL13A1, SRPK1, RAB14, WDR4, TEAD4, SKAP2, EPHA5, PRKAG2, CSMD2, KCNH8, KRT26, PREX2, SLC2A8, FMNL3, NR4A1, INTS2, LMX1B, ZNF618, TRIP12, PIK3C2G, JAKMIP2, PFKFB3, FTO, PLAGL1, STPG4, WDR47, SMARCC1, TCF7L2, PACRG, KLF15, ATP2A2, USP18, FAM184B, AKT2, DNAH8, ARPP21, TTC13, CNTLN, NYNRIN, RBPJ, RAB6A, KYAT1, MIPEP, CACNA1D, KCNB1, HERPUD1, CAMK1D, MYRIP, FBXO36, PHIP, DAPK1, ELOVL6, SMAP2, DSCAM, IL20, ITIH5, RGS7, AGXT, FBXW8, CLCN6, VWF, DTNA, KCND2, PPP1R14C, PPP1CC, DISP3, C1orf141, CFAP54, GALNT9, SLFN14, DICER1, TMEM11, PLEKHA7, SMOC1, TCN1, MLH1, LMNTD1, KCNQ4, CAPN1, RASSF8, FOXP1, DNAJB14, DES, IL20RA, SFSWAP, NDFIP1, PAPPA, SRRM4, THY1, MIB2, SARDH, CAB39, MIGA2, GREB1L, ECRG4, SLC47A2, PIK3CB, RASGRP3, KSR1, NYAP2, TENM2, DCBLD1, STX3, UNC13B, MTHFD1L, SNIP1, RERE, SPAG6, ATG2A, OSBPL10, CERS6, HAO2, DNER, IGHMBP2, IL2RA, NIBAN2, SORL1, ABCA4, REV1, GALNTL5, CRTAP, PDE7A, GRHPR, KIAA1328, NMUR2, CCDC28A, CSTL1, IFT81, KCNK2, RECK, PLD6, NEDD4L, RIMS1, STIL, SPDYC, NLRC5, HIVEP2, NAPB, PPTC7, GALNT1, GPR35, HTR1E, SCAMP1, ZFP28, MALRD1, NOL4, CD5, PARD3B, CCBE1, ASRGL1, TCF15, ECI2, AGFG1, NCOA1, RGS5, CUL5, UST, DBX2, PREX1, OR6C2, UCHL5, DPF2, UTRN, MBNL2, IPO5, BSND, ZER1, MBD1, KMT5A, MMP20, ANKRD33, AKAP12, MSI2, PCDH15, ANAPC7, ZNF532, ORC5, WDFY1, CSMD3, NARS1, MALT1, CCL1, PTPRD, SLC2A9, PAMR1, RIN1, RALGPS1, HIVEP3, TET2, CELF4, COG2, TTC23L, CKMT2, TRPV4, PLD3, GSN, MARVELD2, TBCA, RIMS3, FOXO6, KSR2, ANKRD12, ST7, THOC3, YBX3, CCDC85A, CHST1, INSC, TRUB1, MLXIP, HOXC4, PHTF2, MFRP, STK11IP, TAS2R42, CACNA2D3, CTNNB1, GRIN2B, C8orf34, IFT43, SLC8A2, CPLX4, SLC27A4, SLC4A7, HSD17B7, DNMT3A, BCL7A, FBXL2, TAL1, ZSCAN30, FAM135B, SP110, PTMA, RELA, UROC1, SLC1A2, ARMC3, MIIP, PPA1, SLC45A2, ZWILCH, HSDL2, RFC5, LPCAT4, ZFP69B, PIK3R1, ADAMTS14, PAX5, RTKN2, CLCC1

Column: 41598_2021_86683_MOESM1_ESM.xlsx-XP-CLR_LR-gene_name
Caption: In total, we have obtained **1**  Supplementary Information 1
Genes (151): ITGA9, ZBTB21, RSPH1, MVB12B, DAB2, EIF4H, ANTXR1, TBC1D5, GRIK1, ANKRD34B, ARSJ, SIL1, MSRA, DOCK1, CEP192, ALK, CAMK2D, ASTN2, PAX5, ITGB4, ARID1B, ARHGEF3, PRKAR1B, PCSK2, ATP9A, IYD, KCNIP4, MSI2, SEMA5A, IMMP1L, USH2A, ZNF516, WRN, BRINP3, ADAMTS18, DAPK1, RBPMS, MYBPC3, FAM151B, CDCA2, CDHR2, ERBB4, SH2B2, RAD51AP1, FAF1, MON1B, PKHD1L1, MPP7, DOCK7, FRMD4A, NPNT, RAB11FIP2, TTC7B, LAT2, DCDC1, ITSN1, OSBPL3, CAPZB, NCK2, DOCK10, PDGFD, KCTD16, THRB, ELN, LOXL2, NCALD, TGFBR2, KCNH8, CUX1, TCERG1L, LDLRAD4, SWT1, PALLD, RIMS2, NELFCD, GRAMD1A, PANX1, MAP2, DOCK5, EDAR, PKP1, PARVB, ETS1, USP1, SLC22A13, MFSD11, PMP22, ELF1, KCNJ5, CACNA1C, APP, AMPH, PCED1B, EYA2, CSMD2, NEK10, NFASC, RASGRF2, ZNF831, UNC93A, TMPRSS13, RASSF9, UGT8, RELN, FAM91A1, SYT1, RPS6KL1, SASH1, COLGALT2, ADAM28, POP4, UBASH3A, HEYL, TEKT3, LIMK1, GRM8, ARHGAP26, FARS2, RELL1, FHL2, EDNRA, DNAH11, ANK2, SH3BP4, ARHGAP10, CNIH3, ZFYVE16, ZBTB35, SP4, SLC36A3, PALM2AKAP2, UNC5D, MAST4, TGFBRAP1, BPIFC, TOX2, PPIE, TRIB2, GLI2, KCNQ3, DCDC2, OCA2, SLC39A12, NTS, AREL1, PLD5, ABCA13, NMNAT2, TMEM184C, SHISAL1, NDFIP1

Column: 41598_2021_86683_MOESM1_ESM.xlsx-XP-EHH_LR-gene_name
Caption: In total, we have obtained **1**  Supplementary Information 1
Genes (778): ROBO1, BSPRY, RLF, IKBKE, SLC4A4, OSBPL1A, TTC3, CCR7, GBF1, DACH1, ANO6, ZNF618, ELOVL6, RFTN1, DCLK1, FAM167A, CEP89, NELL1, BPIFC, SOX12, CCDC91, ITGB4, SLC8A3, SF3B5, NOL4L, AEBP2, NCS1, NDST4, KLHL25, RFTN2, MIGA2, HADH, CLDN3, NEK10, ACBD6, SLC71A2, HTT, ZP3, BRSK2, PRDM4, MTSS1, KSR2, HNMT, LRRC56, SACM1L, CTR9, GAS7, DES, NMI, CDCA2, NAALAD2, TALDO1, MPP3, SIRT3, CRPPA, GPR158, AP5S1, EBF1, GREB1, CLSTN3, ELF1, SPOCK1, ZC3H12D, KRT27, FRAS1, CSMD3, OLIG3, CCNG1, PDCL3, CAT, CX3CL1, INTS6, HNRNPR, BTBD9, PARD3B, APOBEC1, CCR3, MAD1L1, POP4, CCDC125, DPYS, OXA1L, CHCHD4, LIMK1, MAP2K2, TP53RK, RPAP3, SLC35F3, CMTM8, LRP4, SLC8B1, MED23, ADAMTSL3, KATNAL2, KCNQ1, CARMIL1, LDB2, DYNC2I2, GSTCD, SLC30A1, GTF3C1, SFRP1, IFI44L, FBXL13, FAM241B, ESPL1, MRPS9, PRKN, SSC4D, SLC37A1, ANTXR1, RELA, CERT1, ROS1, CCDC158, CHID1, CFAP20, CD34, RASGRF2, ACAT2, SRP19, APBB2, TTLL7, SCIN, DLC1, HDHD2, RELN, STK24, SPATS2L, PID1, NELL2, SIM2, TBC1D5, RSPRY1, EFCAB13, SPAG9, CLASP1, DBX2, EVC2, TMTC1, TMEM144, ASPH, CD19, POLK, SEZ6L2, MGLL, BNC1, CLIC5, APC, PTK2B, CPEB3, NEK2, ENPP1, LAT2, NEDD4L, CHST11, SH2B1, PARD6G, SOD2, CD6, VPS13D, TUBB1, AIMP1, ODF2, FHL2, C14orf132, ALDH1L1, DOP1B, TBCD, LARS2, NR1D2, DOCK5, COL5A1, KAT2B, CYRIA, ADAMTS12, NSMCE2, FSIP2, CDNF, CACNA2D4, ATP8A2, GABRG2, MC5R, KIF13B, MTCL2, ARHGEF28, NECAP1, IRAG1, HMGCLL1, RARB, DLL3, NSUN7, STK39, OLIG2, CTNNA3, UGT8, ANKRD34B, SLC25A27, ARRB1, NEGR1, CNBP, SH3PXD2A, CSNK2A2, SCN1A, UBR4, IL17RA, DUSP16, NLRC5, FGF1, FARS2, SLC71A1, AKAP12, FAM135B, C1RL, PLA2G2A, EPHA5, PRSS36, REV3L, WDR93, PNOC, PLEKHD1, CXCL14, PRSS54, EVI5, MYOF, STYXL1, TRIM35, LRBA, GRIK1, ELOVL2, SORL1, DCAF1, SLC60A2, ASB6, DRC11, NBEAL2, REV1, MYH13, UVRAG, UNC5B, NRSN2, LRRC1, IGF2R, MAP3K4, SLC26A3, ZFP69B, KCNH2, HMGCR, MGAT5B, PLA2G5, PLA2G4A, NSD2, EEFSEC, STOX2, KCTD9, KRT26, SH3BP4, STMN4, GDF3, E2F3, ZMAT4, ABCA13, CDH18, TMED5, LOXL2, UBE2QL1, NDC80, THNSL1, SP7, BTBD8, FAT1, FER, ZNF385D, SLC22A15, NCK2, PLA2G2C, FSTL4, EPHB2, ALPK2, SPAG6, NPNT, A2M, TCF7L2, ITGB1, EHD3, PAK5, PITPNC1, DROSHA, IQGAP2, BEND4, UGCG, MAN1A1, LMOD1, GABRB2, FMNL2, NEURL1, SELENOF, SRRM3, FAM124A, IL21R, FBXO30, C17orf58, VAV2, GCNT4, TANC2, RELL1, PHRF1, UTP25, DCBLD1, RSPH1, BAALC, NEXN, AP3B1, ST6GALNAC3, MAEA, BPTF, EIF4H, PRP4K, EBF4, ZNF395, RAB22A, STX1A, NCALD, CUX1, INPP4B, LZTS1, KLHL1, GAD2, DYNC1LI1, P4HA2, TDG, VTCN1, TOR1B, NARF, NR3C1, GRM8, COX8A, RADIL, ESR1, MCCC1, HTR2A, EHF, DAB2IP, ZMPSTE24, GALNT14, NRAP, GBE1, BLK, NAA40, PTPRA, MAB21L3, RPS6KA2, WASHC5, PDE9A, FAF1, HHAT, NARS2, ITGA8, ESPNL, SAMSN1, RTCB, UBASH3A, GATA4, HDIP1, UST, EXOC4, LHFPL2, GRAMD1A, ZFPM2, ZNF566, LRIG3, UBE3C, LAMA1, RNF216, IL20RA, LAMC3, GPR137B, BTBD1, CFAP69, HYDIN, PHC1, LRMDA, SPI1, ANO9, NEIL2, HMCN1, SUPT3H, TBC1D20, MYOCD, ERC2, AGPAT4, GALNT18, COG5, IL20, KRT12, KDM8, CCN2, CAMTA1, SLC22A1, PGCKA1, TUFM, CCSER1, C8orf74, LETM1, BMP5, LMBR1, RAB32, BRINP1, STXBP1, NPR3, C16orf78, PTGES, METTL4, PTPRG, FBLN1, GIP, RIMS1, TBCK, RIMS2, SMCHD1, MFAP5, MRTFA, TAF15, ATXN2L, KCNJ13, SNX13, BRINP3, NTRK3, ISOC1, LTBP1, DPP10, ADAMTS20, ARHGAP21, CABLES1, DUSP10, MRPL18, PIK3C2G, PAX6, ACVR1B, PCDH12, ABHD12, GOLGA7B, GSG1, EPB41L4A, CAST, CLDN4, TMCO4, IL15, SLC29A3, PRCC, KHDRBS3, RUNX2, MARVELD2, GPR107, MLPH, CYP7B1, AHI1, AGAP1, THY1, ZKSCAN7, PCNX3, GART, DCDC1, MFSD11, ZNF831, B4GALNT4, GRIN2B, GPR37, LPGAT1, PNLDC1, NRP2, CAP1, IGSF21, PTDSS2, KCNH8, ELF5, NFATC2, AP3B2, PEX5, HOMER2, RGS6, POR, APBB1IP, MTUS2, TPCN1, AAAS, GRK4, EML5, HM13, WDR17, XPO6, ADCY8, COX10, SF3B3, UTRN, XKR6, ATP6V1C1, CTIF, KDM4B, PLAGL1, NBAS, RETREG1, ERBB4, USP16, ULK4, ANKRD33, CTTNBP2, ATP10B, ADGRG1, GRID1, PALM2AKAP2, ZNF658, BABAM2, CDH11, SLC6A20, ABCG1, SAYSD1, PTK2, PLPPR4, SLC38A4, HSPA12B, DSCAM, GLRB, CFAP54, ATP2A1, MOB2, IRX6, UBXN10, PHACTR3, FYCO1, ASAP3, CRAT, TTC12, GSN, PLCL2, CD163, PPP1R14C, CROCC2, CFAP263, SUSD1, TCAIM, MS4A2, NMNAT2, TBC1D13, SLC7A9, KANSL1, FN3K, THRB, OTUB1, NUP188, SORCS2, RAB14, SPATA18, INTS7, DRD4, DLG2, MANBA, RSPO4, AARS2, GLTP, TNRC6B, KRT28, KALRN, LRRC3B, UNC5D, NOL11, KRT10, NUP210, DTX2, PRRX2, NSMCE1, INTS9, MAS1, VWCE, UMODL1, IGSF8, SAP30BP, TFEC, MACROD1, RBPJ, ANPEP, TMEM231, GRK3, ECRG4, GLG1, CNTNAP2, PPP6R3, PNLIPRP1, LDLRAD4, STK33, BEND6, INSR, HRH2, CD82, MLXIPL, RFC2, NREP, KBTBD12, EFL1, CD4, NCAPG2, ARHGAP26, NFATC2IP, RFX8, KITLG, CAPN1, HCN1, FER1L6, LVRN, LAMB4, UXS1, TARBP1, TMEM132D, HMCN2, PMP22, ASH1L, KIAA1217, CAMK2D, PRIM2, DST, PDE4B, SLC7A13, ABTB2, METTL8, PBK, SMOC2, KIF15, ARID1B, AGMO, SLC24A3, COL14A1, GFRA2, PRKDC, SCAMP1, VIP, ZNF197, EFCC1, ZDHHC3, SHISA6, RCAN1, PLAAT5, NPHP4, PDE1B, EGFLAM, KRT3, CD44, TIMP3, ACVRL1, EFCAB11, TECRL, NINL, ADGRG6, PURG, SLC29A1, MTMR12, KRT25, TMEM9B, TCERG1L, WTAP, SLC5A10, HDHD5, METRNL, SDK1, NEK11, IQSEC1, SLC52A3, FTO, ELN, KLHL6, KCNMB4, ARFGAP2, CRACDL, NIFK, NRCAM, FHIP1A, TYRO3, SATB1, PTPRN2, IL4R, PUS7L, STIL, MALRD1, PPP2R3A, HIVEP2, CACNA1I, ZNF217, MS4A5, ITGA9, RIOK1, FBXL17, ZRANB3, CCDC60, NUP153, REEP5, NPM2, UQCC6, MDH2, NOS1, DDX4, TMEM163, GRIK4, TCF4, HLCS, FBXO5, CSTPP1, MCTP2, LMNTD1, CYS1, COMMD10, AP2A2, NID1, SH2B2, SEMA6A, WWC2, TECTA, PCDH15, YWHAG, RRP9, ELAPOR2, TWF2, PPT1, RBM47, ADAM28, SH3GL3, LRRC2, ANGPT4, SCN8A, NTN1, PLA2G2F, PAX7, SKAP2, SGF29, SLC26A4, VWF, ANK2, ANXA13, NKAIN3, SCARA5, EVC, FN3KRP, MAST4, PLA2G6, LPCAT2, DNM1, CDKAL1, ABTB3, HYAL4, ARG1, FIGNL2, DDB2, ARSJ, EPS8L2, TAL1, SLC27A4, FNDC3A, KATNIP, ABCG2, BIN1, RAB44, ALPK3, GSG1L, TET2, CDH8, ZFHX3, MSRA, DNAJA2, ACKR3, ADGRG7, TRIB3, CAPZB, ARHGEF38, CASP7, FNDC1, SLC1A2, WDR41, HNF1B, MAPT, DTNA
